Source: Rummagene, which extracts columns of genes from supplementary tables. Genes are given as human symbols even where the study used another organism, and not in the table's order.

Genes (50): APIP, ASAH2B, BIRC7, BTN3A1, CCDC144A, CCDC163, CD1E, CRHR2, DRC8, ETFDH, FCGR3A, FHOD1, GATD3, GEN1, GSTM1, HLA-DPA1, HLA-DPB1, HPR, IL20RA, KIAA1328, LOC102724023, LOC102724159, LRRC37A, LRRK1, MARCHF5, MARCO, NBPF26, NINJ1, NPIPB15, NR2F1, NUTM2F, OCLN, PLA2G4C, PM20D1, POLR1A, PWP2, RASGRP3, RNF135, RPS23, RPS26, SIK1, SLX1A, SORD, SPATA6L, SPDYE2B, SPSB2, TAS2R43, THY1, TTC12, ZNF514
Column: bgaa035_suppl_supplementary_table_1.xlsx-Sheet1-ENSEMBL_ID; bgaa035.nxml--ENSEMBL_ID
Caption: investigated the association of each gene from our 59 race-differentiated genes with overall survival (**Supplementary Table 1**)  Click here for additional data file

Genes (52): APIP, ASAH2B, BIRC7, BTN3A1, CCDC144A, CCDC163, CD1E, CRHR2, DRC8, ETFDH, F8A1, FCGR3A, FHOD1, GATD3, GEN1, GSTM1, HLA-DPA1, HLA-DPB1, HPR, IL20RA, KIAA1328, LOC102724023, LOC102724159, LRRC37A, LRRK1, MARCHF5, MARCO, NBPF26, NINJ1, NPIPB15, NR2F1, NUTM2F, OCLN, PLA2G4C, PM20D1, POLR1A, POLR2J3, PWP2, RASGRP3, RNF135, RPS23, RPS26, SIK1, SLX1A, SORD, SPATA6L, SPDYE2B, SPSB2, TAS2R43, THY1, TTC12, ZNF514
Column: bgaa035_suppl_supplementary_table_1.xlsx-Sheet1-Gene_Symbol; bgaa035.nxml--Gene_symbol
Caption: investigated the association of each gene from our 59 race-differentiated genes with overall survival (**Supplementary Table 1**)  Click here for additional data file

Genes (30): ASAH2B, CCDC144A, CD1E, ENGASE, ERV3-1, GATD3, GSTM1, HLA-DPB1, LOC102724159, LRRC37A, MARCHF5, NBPF26, NPIPB15, NUTM2F, PLA2G4C, PM20D1, POLR1A, PVRIG, PWP2, RPS26, SCAMP5, SCN1A, SIK1, SPATA20, SPDYE2B, TAS2R43, TCEANC2, VSIG8, ZNF514, ZNF780A
Column: bgaa035_suppl_supplementary_table_2.xlsx-Sheet1-ENSEMBL_ID
Caption: genes (36 protein-coding genes and 4 lincRNAs) reached an FDR-adjusted P value < 0.01 (**Supplementary Table 2**)  Click here for additional data file

Genes (32): ASAH2B, CCDC144A, CD1E, ENGASE, ERV3-1, F8A1, GATD3, GSTM1, HLA-DPB1, LRRC37A, MARCHF5, NBPF26, NPIPB15, NUTM2F, PLA2G4C, PM20D1, POLR1A, POLR2J3, PVRIG, PWP2, RPS26, SCAMP5, SCN1A, SIK1, SPATA20, SPDYE2B, TAS2R43, TCEANC2, VSIG8, ZNF117, ZNF514, ZNF780A
Column: bgaa035_suppl_supplementary_table_2.xlsx-Sheet1-Gene_Symbol
Caption: genes (36 protein-coding genes and 4 lincRNAs) reached an FDR-adjusted P value < 0.01 (**Supplementary Table 2**)  Click here for additional data file

Genes (22): APIP, ASAH2B, BIRC7, CD1E, CRHR2, ETFDH, FCGR3A, FHOD1, GEN1, GSTM1, HLA-DPA1, HPR, LOC102724159, MARCO, NR2F1, PLA2G4C, POLR1A, RASGRP3, SORD, SPSB2, TAS2R43, THY1
Column: bgaa035_suppl_supplementary_table_3.xlsx-enrichment_results_wg_result157-userId
Caption: performed a Gene Ontology (GO) biological processes enrichment analysis with the 59 race-differentiated genes (**Supplementary Table 3**)  Click here for additional data file

Paper: PMC7359770
